Paper: PMC8329064
Source: Rummagene, which extracts columns of genes from supplementary tables. Genes are given as human symbols even where the study used another organism, and not in the table's order.

Column: 41416_2021_1394_MOESM1_ESM.xlsx-Supplementary_Table_5-Unnamed_1
Caption: segmented whole-slide images from the same tissue portion used for RNA-seq analysis (Supplementary Table **1**)  Supplementary material
Genes (55): EIF2AK2 TANGO2 ERICH2 PLEKHG7 PARK7 SULT1A1 RWDD2B ESD CMTR1 GLO1 BOLL TRMO DDX20 ZDHHC15 MRS2 STARD7 AP1S2 CXorf58 RHBDD2 CDC16 MYOC ZCRB1 COMMD9 USP18 METAP1D TIMCC C2orf42 RIGI ELSPBP1 BCDIN3D EXOG CCDC182 STIMATE PKIG ZRANB3 SRD5A2 SLC36A3 POMZP3 TEN1 FMR1NB MYL6B BTD TBC1D22B DDX52 C7orf33 ATP4B SBDS CWF19L2 FNDC4 ZNF658 PLRG1 TMEM192 SLC2A8 PTRH2 ITGB6

Column: 41416_2021_1394_MOESM1_ESM.xlsx-Supplementary_Table_5-Unnamed_2
Caption: segmented whole-slide images from the same tissue portion used for RNA-seq analysis (Supplementary Table **1**)  Supplementary material
Genes (172): RHOU GALNT6 SELENOM C6 PHF11 KDSR CD99 NQO2 CCL4 SERTAD3 PROK1 MYL2 IMPG1 PTGDS ISCU C19orf38 CYB5R1 TCTN1 CEACAM21 BLVRB DHH MARCHF2 GHRHR SLC10A6 SYNDIG1L AKAP19 HSPB7 PRPH2 MGMT ECT2L ZFP36 ZMYND15 CFH OR51E2 GDF7 RGN PLPP1 LYL1 CERS2 COQ10B DCDC2C SLC47A1 STX3 TIPE3 NXNL2 HAAO ARMH3 FZD6 SWT1 TGIF2-RAB5IF PEBP1 TMEM221 NBPF20 CRLF1 NME5 HTR1A FSTL3 GPR143 AQP10 NR4A3 ANXA4 EGR3 ANXA11 COMTD1 PRR13 DUSP1 MAT2A SPATA4 C2 CPEB1 SPNS3 MRGPRE IZUMO4 NR1D1 CYP4X1 KLF2 ATAD3C SIGIRR CCDC60 SMIM5 PLA2G4C RPS4Y2 OTUD1 CFAP221 MUC1 CD83 AOC1 CDKN1A ANXA3 CLU FOLH1 ZNRF4 TNNC2 TACR2 PNPLA4 LLGL2 SPACA9 KLF4 CPQ RAPGEF3 APLNR CYP7B1 WNT3A DRAM1 TPCN1 P2RX4 SPOCK2 CKMT2 CRYGN AANAT CCL3L1 PLCH1 U2AF1L4 FAM241A CDA UBE2Z CD79B LCN6 EIF1 TAPBPL HSPB8 TAF7L C16orf89 OSM TSPAN1 ACVR1C ATF3 SAT1 BSPRY PNLDC1 SLC22A16 DORIP1 PSAP PYROXD1 CCDC3 N4BP2L1 HEBP2 DMTN OCEL1 CCM2L CCN1 RHOD DAZAP2 CPO CCL3 ANKRD29 PIWIL4 ACTRT3 HEBP1 SPACA3 MB ARL1 ARHGDIB KISS1R AGA COPRS AIF1 FOSB NDUFAF8 IFIT3 COL23A1 INSL5 SRD5A3 RAB4B TMBIM4 NUDT14 DHRS3 AGT ZNF791 MON2 RNF212 TNFSF18

Column: 41416_2021_1394_MOESM1_ESM.xlsx-Supplementary_Table_5-Unnamed_3
Caption: segmented whole-slide images from the same tissue portion used for RNA-seq analysis (Supplementary Table **1**)  Supplementary material
Genes (93): CFAP97D1 GJC1 FAM161A TRPA1 CCSAP BARHL2 DEK CCNT1 SENP1 GMPS G3BP1 RIF1 INTS7 USP24 ZYG11B ATXN7L1 SEC24B MAP3K1 FAM20B DCP1A ZYG11A FOXD3 KPNA6 IFT81 PHIP VEZF1 KRT72 KPNA5 USP28 SLC6A3 RFX3 RBBP6 FOXJ3 SMAD4 THADA GCKR FEM1B USP1 MARCHF7 NFIA ZNF644 FIGN MIER3 GABRR3 ZNF496 ZNF678 LIN9 ANXA2R ZAN HDX IRF2BP2 PUM1 CLPSL2 KAT6A KANSL1L NVL MSH6 PHACTR4 LATS1 PRKDC NSUN4 NEK4 ZNF740 LMNB1 S100PBP CDK2 BAG6 ARID5A CTU1 ACMSD TET2 SMURF2 HOXB2 NOD1 USP33 CGGBP1 GLYATL2 RSPO1 UTP25 DHX9 N4BP2 CAND1 RBM27 NUP153 CCNT2 CDKAL1 KCTD3 SF3A1 POLD3 PMS1 TBX15 LBR REG1B

Column: 41416_2021_1394_MOESM1_ESM.xlsx-Supplementary_Table_5-Unnamed_4
Caption: segmented whole-slide images from the same tissue portion used for RNA-seq analysis (Supplementary Table **1**)  Supplementary material
Genes (73): JAK2 MAP3K2 WASHC2A RCVRN SLC22A8 CCDC198 SPATA31F3 SQSTM1 ART1 LALBA PROS1 ESPNL STAC3 ZBTB32 TVP23A S100A14 CLDN34 MLXIPL RAD50 CA13 APOBEC3H TRIB1 TAF8 UPK1B CPT2 GSTM4 KDM8 SKIC3 LCTL EAF2 FAM167B SEPTIN1 SLC35F6 PODNL1 LGALS7B MAP1B DGKA CST2 C11orf52 F11 NAGLU CCDC88B TTF2 BTBD8 OR2A7 VCPIP1 CES3 NLRP9 IDE CFLAR PADI1 CARD16 TTC39A PRKAG3 SNAP29 SUPT6H PLA2G5 CDC20B ZSCAN10 WASHC2C TAS2R1 LNPEP RAB40A ZFHX3 SAMD8 PKDREJ EVI5 WFDC8 SEC14L3 BTBD16 PCDHB6 SYNGR4 KIAA1671

Column: 41416_2021_1394_MOESM1_ESM.xlsx-Supplementary_Table_5-Unnamed_5
Caption: segmented whole-slide images from the same tissue portion used for RNA-seq analysis (Supplementary Table **1**)  Supplementary material
Genes (149): KMT2E SMAP1 MAGEA6 FBXO11 WDCP ASCC3 NBAS NGLY1 MPHOSPH10 SRSF1 NUS1 PM20D2 ZNF184 PLG MTREX SRP72 STK24 MBD5 HBS1L ZNF559 NAB1 ZSCAN26 CUL3 ICE1 EIF2A VHL ZNF679 UGDH WDR3 LHX9 CERKL NOL11 EXTL2 CREB3L3 SEC63 SMIM2 DCAF7 SLC22A10 RIOK1 LIMD1 ZNF420 CEP55 PRPF40A UBXN2A MTRF1L EIF2AK3 TTC21B MMRN1 ETV3 BICDL2 EDEM3 ZSCAN12 MAPK14 ARL5B ZNF354C PGM3 IP6K1 HSP90B1 PFKFB4 BTN2A1 TMLHE ZNF773 DSC3 ADAM17 ZNF22 ZNF549 TBCCD1 ATAD2B POLR2D SMARCA5 ZNF148 LRPPRC FYTTD1 PRKCI ZNF470 MIOS WDR75 PCDHGB2 FXR1 LDAH ZNF235 USPL1 BEND4 SEC24A NAA15 TLK2 SYNCRIP HSPA8 ZNF624 KIAA1586 MTHFD2 ANKMY2 F12 HSPA1A DDX1 MTNAP1 KIAA1143 USP42 RMP64 DESI2 RP2 GNL3 POLR2B TBX10 PHF14 ZNF281 DDX18 ZNF24 PHF20 EYS XRCC5 WDR43 PLA2G2F STK39 SLC25A15 COPB2 NMBR PRKAR2A ZNF639 ING1 ISL1 HNRNPCL2 RAC1 MCPH1 FLG CDC50A CSNK2A1 ZNF280A CEBPZ VPS54 DDX21 SF3B1 TASOR CDC27 SCNN1B AMMECR1 TNPO3 PPP2R5D DHX36 DISC1 OXSR1 ZNF92 KLF3 CNR1 SUPT3H DIS3 NCKAP1 ZNF239 CDC40

Column: 41416_2021_1394_MOESM1_ESM.xlsx-Supplementary_Table_5-Unnamed_6
Caption: segmented whole-slide images from the same tissue portion used for RNA-seq analysis (Supplementary Table **1**)  Supplementary material
Genes (92): ADORA2A QSER1 RAP2B BRCA2 NBPF19 KCNG3 BPIFB3 CCDC93 TNRC6B ALX3 ACSM4 RC3H1 TMEM89 DEPDC7 TNIP3 CPZ MIS18BP1 KIF20B FDCSP CGB7 GFI1B ABI3BP MLLT10 ZNF70 USP9X SKIL PPIP5K2 SLFN11 TLE3 SP3 DENND6A OR13A1 IFI16 IL1RN FRMD6 GPR174 VMO1 FBXO43 MYOZ3 ERLIN1 TCF21 CILP XIAP IFITM2 COLGALT1 TMEM44 ZNF557 CAPN12 TLR9 TMEM114 AOX1 SLC25A37 ZNF780B TLNRD1 SEMA3F PF4 RECK MYADM SIGLEC6 HBA1 UBP1 IL1B ZNF518A ZFX PRICKLE1 ATF5 PAN3 SLC25A24 RAB44 NAT8 TPM4 RAB42 CA1 OBSCN DYRK2 TENT5B ALS2CL NAA25 MIER1 TRIM61 ALG11 IGF2BP1 NTSR1 FGG PDE3A C5orf46 NEDD4 ORM1 MORC3 CAPN7 RHEX IMPDH1

Column: 41416_2021_1394_MOESM1_ESM.xlsx-Supplementary_Table_5-Unnamed_7
Caption: segmented whole-slide images from the same tissue portion used for RNA-seq analysis (Supplementary Table **1**)  Supplementary material
Genes (369): HLA-DQB2 CD1C SH3RF2 C3orf52 C1QTNF9B IRF8 EXOC1L AVPR1A PLD5 TAGAP FSIP2 SNX20 RASGRP4 CA3 LTBP2 PTGES PARP15 S100A12 WNT16 PMAIP1 TERB1 PLA2R1 ARHGEF5 ACVRL1 LXN PTPN22 CD300LF DNAJC22 HSD17B14 TNFRSF10C SUSD2 NUDT4B CFAP77 CYBA HK3 MEDAG DAPK1 PECAM1 NLRP3 LILRB1 ATP2A3 FMNL1 GFRA1 WNT5B SLC17A9 EFCAB9 C16orf54 CRTAP SLCO2B1 PARVG NR1H3 CTSW ECHDC2 NCR1 NLRP12 PADI4 STRA6 NEIL1 OSCAR LPXN CNR2 GNA15 ME1 COLEC11 SLC15A3 MYO1C PAX3 CD1B LPAR6 APOH CD40 ACSL5 CLEC18B TPBGL CHRFAM7A GJA4 ZNF600 IL21R COL5A3 IL16 AMT SORBS2 PTGIR NRIP3 TUBA4B TSLP HOATZ MAMDC2 COL6A1 ADAMTS14 ADAMTS2 SLC46A3 ARHGEF15 NOX4 MS4A4A RGPD6 CEBPE CYP1B1 HTR7 PIGB IL27RA CLEC7A CACNA1S BIRC3 CFAP90 IL4R STAB1 ADGRA2 CCDC89 EVA1B GJA5 PCDH12 HAVCR1 CXCL1 SPATA18 ITGBL1 ZBED2 MAP3K8 HHEX CD300C MSC HCK SH2D1B WDR93 CCL28 FRAS1 PCED1B CSF3R G6PC1 AREG DPP8 RXFP3 TNFRSF10D VENTX LILRB2 PLCG2 FHIP2A CDX1 MYL9 IL1A VPS13C ASGR2 DALRD3 CCPG1 ACCS CIITA SACK1F ENG TESMIN SLAMF9 PROCR IRX3 IL31RA GJB2 HLA-DMB F2RL2 IMPA2 GGT5 ALDH2 ATM CCRL2 RNF135 BTNL8 BST1 OLFML2A TMEM138 CST6 DCUN1D1 ALOX5 PLXDC1 UBXN10 DNAH14 CD33 SEC61G NKG7 ABCA1 OSMR SNED1 CD226 CMKLR1 LY75 SCARF1 SULT1B1 LAT CIMAP1C CTSC LAYN LITAF TGM2 SYTL1 ELMO3 FPR1 IL22RA2 VILL SMAD6 SH2B3 S100A8 PTPN7 PDGFRB OCSTAMP UBA7 SLC46A2 IL15 CD7 FGL1 TTC12 FURIN CLEC18C EID3 CHI3L1 ARHGEF35 LCP1 FAM78A BTN3A1 PPIAL4C NPIPA7 MKNK1 GPR160 GAS6 MAP4K1 TCTN2 RCBTB2 GPSM3 MMP9 IL9R APOL6 GPR84 BTLA SNX10 IKBIP CRTAM FLVCR2 SLC22A14 MS4A7 CAVIN3 IGFBP4 B3GNT8 ZNF665 NAALADL1 ADRB3 TMC8 RNLS CSF2RB CR1 MFSD1 NBEAL2 GSTT4 CD1A SERPING1 STAT6 TFEC EPHA6 FAM217A TCHH LRRC18 EFEMP1 CRIP1 VDR PDZK1IP1 TBC1D10C SLC51A ERP27 HEYL IRAK4 DKK1 CRISPLD2 ASTE1 CFD CLEC11A DOCK2 TLR5 VNN1 TBL1Y COL5A1 NXF3 SLC6A5 ABCA13 LYZ PHACTR2 EPYC KCNQ1 TBATA MXRA8 PIK3CD ARHGAP9 PLAC9 ANKRD35 CAT BMP1 TRPM2 CIROZ ADI1 ATR ACAP1 CSAD CACNA2D4 CTSS GNS FAM13B NEK11 THBD PPP2R1B RELB LGALS1 TNFAIP2 SLAMF8 UACA VNN2 CLEC1B PARP3 CD248 CD34 HAMP GPR132 APOBEC3C HAS1 GAL3ST4 SAMD9L IL2RG ECE2 UNC13D SETD7 TSPAN9 PLEK CTSO HLA-DRA PTX3 CATSPER1 ISLR GPX3 CCNDBP1 LILRA6 IL10RA CALML6 ADCY4 SLC22A2 S1PR4 PLTP TRAF3IP3 LRRC32 CD300LB ACAP2 PLXDC2 TPRG1 TNFRSF25 LOXL4 PHOSPHO1 CD52 MS4A6A LILRB3 THSD7B ABCC3 DRC2 C2CD2 BTBD19 OXER1 PLXND1 DOK2 PTPRC VIT TMEM220 GOLGA8S C7 ERICH4 PTAFR MBD4 BCL2A1 QPCT PLEKHO2

Column: 41416_2021_1394_MOESM1_ESM.xlsx-Supplementary_Table_11-Unnamed_1
Caption: segmented whole-slide images from the same tissue portion used for RNA-seq analysis (Supplementary Table **1**)  Supplementary material
Genes (66): FAM20B KCTD3 FEM1B PHIP SMURF2 ZNF496 KPNA5 PMS1 CAND1 MIER3 USP33 FOXJ3 ZNF740 ZYG11B TET2 KAT6A RBM27 CCSAP HDX SF3A1 THADA BAG6 RIF1 RFX3 KPNA6 PUM1 NUP153 NEK4 PRKDC LATS1 GMPS SMAD4 ZNF678 CDK2 SEC24B INTS7 IRF2BP2 IFT81 NSUN4 FAM161A LBR USP28 USP24 FIGN PHACTR4 G3BP1 N4BP2 DHX9 CDKAL1 MSH6 S100PBP KANSL1L USP1 RBBP6 ATXN7L1 CGGBP1 DCP1A SENP1 POLD3 DEK CCNT2 NVL VEZF1 ZNF644 CCNT1 MAP3K1

Column: 41416_2021_1394_MOESM1_ESM.xlsx-Supplementary_Table_12-Unnamed_1
Caption: segmented whole-slide images from the same tissue portion used for RNA-seq analysis (Supplementary Table **1**)  Supplementary material
Genes (64): KDSR ANXA4 SERTAD3 OCEL1 DUSP1 ZFP36 COL23A1 NQO2 HEBP1 NR4A3 PNPLA4 DORIP1 CYB5R1 HAAO CDKN1A FOSB CERS2 EIF1 AOC1 NUDT14 PSAP ARHGDIB CD83 COPRS C2 P2RX4 DAZAP2 RGN KLF2 DHRS3 LLGL2 KLF4 BLVRB DRAM1 PIWIL4 SAT1 MGMT SIGIRR GALNT6 PLA2G4C CPQ PRR13 PEBP1 ISCU IZUMO4 TCTN1 ARL1 EGR3 STX3 LYL1 CD99 PHF11 UBE2Z HEBP2 NR1D1 TAPBPL ANXA11 MAT2A PYROXD1 AGA COQ10B AIF1 COMTD1 TPCN1

Column: 41416_2021_1394_MOESM1_ESM.xlsx-Supplementary_Table_13-Unnamed_0
Caption: segmented whole-slide images from the same tissue portion used for RNA-seq analysis (Supplementary Table **1**)  Supplementary material
Genes (108): MFSD1 BTBD19 CLEC7A SACK1F VNN2 KCNQ1 NBEAL2 FURIN MKNK1 UNC13D HLA-DRA SETD7 ANKRD35 GPR132 IMPA2 PLTP TAGAP VILL NLRP3 PLXDC2 RNLS ASTE1 DALRD3 PIK3CD GAL3ST4 TMEM138 SLC46A3 HTR7 CCNDBP1 NR1H3 GNS IRAK4 LPXN SLCO2B1 PIGB SERPING1 MYO1C TCTN2 SNX20 TFEC NRIP3 LILRB1 DRC2 TMEM220 HSD17B14 SLC22A14 CSAD ME1 ABCA1 DOCK2 ECHDC2 TNFAIP2 CD40 TRAF3IP3 FMNL1 BIRC3 FAM78A BCL2A1 THBD RNF135 SLC15A3 SCARF1 UBA7 LITAF NAALADL1 PLEK IL4R PMAIP1 CTSO IL10RA STAT6 CAT IKBIP CTSC SH2B3 PARVG IL15 CCPG1 SLC17A9 SEC61G RELB MAP3K8 ZNF600 IL27RA PARP3 GAS6 ADI1 AMT FLVCR2 MS4A4A CYBA LPAR6 HAVCR1 ACSL5 NEIL1 CIITA ALOX5 ALDH2 MAMDC2 GOLGA8S SLC51A CRTAP GPR84 MBD4 GPR160 ZNF665 HLA-DMB GPSM3

Column: 41416_2021_1394_MOESM1_ESM.xlsx-Supplementary_Table_14-Unnamed_3
Caption: segmented whole-slide images from the same tissue portion used for RNA-seq analysis (Supplementary Table **1**)  Supplementary material
Genes (16): PDGFA PDAP1 RTN4 CTHRC1 GNAI2 CD55 GNAS C1QA EFEMP2 PDGFB ICAM1 WNT5A C3 PDGFC TNFSF10 MFGE8

Column: 41416_2021_1394_MOESM1_ESM.xlsx-Supplementary_Table_14-Unnamed_4
Caption: segmented whole-slide images from the same tissue portion used for RNA-seq analysis (Supplementary Table **1**)  Supplementary material
Genes (9): PDGFRB S1PR4 GJB2 PTGIR CATSPER1 IL2RG TNFRSF10C FZD6 CR1

Column: 41416_2021_1394_MOESM1_ESM.xlsx-Supplementary_Table_14-Unnamed_9
Caption: segmented whole-slide images from the same tissue portion used for RNA-seq analysis (Supplementary Table **1**)  Supplementary material
Genes (11): WNT5A C3 MFGE8 C1QA F8 GNAS RTN4 PDGFC PDAP1 GNAI2 CD55

Column: 41416_2021_1394_MOESM1_ESM.xlsx-Supplementary_Table_14-Unnamed_10
Caption: segmented whole-slide images from the same tissue portion used for RNA-seq analysis (Supplementary Table **1**)  Supplementary material
Genes (7): ASGR2 GJB2 PTGIR PDGFRB FZD6 S1PR4 CR1

Column: 41416_2021_1394_MOESM1_ESM.xlsx-Supplementary_Table_14-Unnamed_15
Caption: segmented whole-slide images from the same tissue portion used for RNA-seq analysis (Supplementary Table **1**)  Supplementary material
Genes (7): RTN4 C3 C1QA TNFSF10 CD55 GNAS EFEMP2

Column: 41416_2021_1394_MOESM1_ESM.xlsx-Supplementary_Table_14-Unnamed_16
Caption: segmented whole-slide images from the same tissue portion used for RNA-seq analysis (Supplementary Table **1**)  Supplementary material
Genes (5): PTGIR CR1 CATSPER1 GJB2 TNFRSF10C
